Paper: PMC7325161 (part 3 of 4)
Source: Rummagene, which extracts columns of genes from supplementary tables. Genes are given as human symbols even where the study used another organism, and not in the table's order.

Column: 13059_2020_2043_MOESM3_ESM.xlsx-80WGSsamples_FusionCatcher_SV_c-geneA
Genes (1584): A2M AAK1 ABAT ABCA2 ABCC5 ABCG1 ABHD17A ABHD17B ABHD2 ABI1 ABL1 ABL2 ABR ABRACL ABTB3 ACADL ACAP3 ACCS ACE2 ACSS1 ACTB ACTG1 ACTN4 ACTR1A ACTR3 ACVR2B ADA ADAMTSL2 ADARB1 ADCK1 ADCY9 ADD1 ADGRE2 ADGRE5 ADGRG1 ADORA2B ADPRHL1 ADSS2 AFF1 AFF3 AGAP3 AGAP5 AGO2 AGT AHCTF1 AHDC1 AHI1 AHNAK AIFM1 AIRE AK3 AK4 AK7 AKAP13 AKAP17A AKAP6 AKAP8 AKR1A1 AKT1 ALAS2 ALG14 ALK ALKBH5 AMACR AMD1 AMT ANAPC1 ANAPC16 ANKLE2 ANKRD10 ANKRD11 ANKRD28 ANKRD52 ANKS1A ANP32A ANP32B ANXA4 ANXA6 AP1G1 AP2A2 AP3D1 AP5S1 APBB3 APC APOL2 APOL6 APOM ARAP2 ARFGAP2 ARFGEF2 ARFRP1 ARHGAP23 ARHGAP24 ARHGAP26 ARHGAP45 ARHGEF2 ARHGEF7 ARID1B ARID3A ARID4B ARIH2 ARL11 ARL16 ARL17A ARL17B ARL4A ARL6IP1 ARL6IP5 ARL8B ARPC1B ARPC2 ARPP21 ARRDC2 ARSD ARSI ART4 ASAH2 ASL ASPSCR1 ATAD2 ATF7IP ATG14 ATG4B ATG4D ATOH8 ATOSA ATP11A ATP1A2 ATP1B2 ATP2A2 ATP2A3 ATP5F1A ATP5MG ATP6V0C ATP6V0D1 ATRX AXIN1 AZGP1 B2M BAALC BACH2 BAHCC1 BAIAP2L2 BANK1 BANP BAX BAZ1A BBS5 BCAN BCAP29 BCAP31 BCAS1 BCKDHB BCKDK BCL11A BCL2 BCL6 BCL7A BCL9L BCLAF1 BCOR BCR BDP1 BEST1 BGN BICDL2 BID BLK BLNK BLOC1S6 BMS1 BOP1 BPTF BRAF BRD1 BRD3 BRD4 BRF1 BRI3 BRINP1 BRK1 BROX BRWD1 BSDC1 BSG BTBD6 BTF3L4 BTN2A2 BTN3A1 BZW2 C1GALT1C1 C1QTNF4 C2CD2 C3 CACNA1A CACNB1 CALCOCO2 CALM1 CALM2 CALR CAMK1D CAMTA1 CAPN10 CAPN15 CAPN6 CARD19 CASC3 CATSPER2 CAVIN1 CBFA2T3 CBFB CBX3 CC2D1A CCBE1 CCDC117 CCDC12 CCDC127 CCDC32 CCDC62 CCDC9 CCDC92 CCND2 CCND3 CCNJ CD151 CD19 CD24 CD300LF CD53 CD74 CD79B CD81 CD83 CD99 CDH4 CDK11B CDK12 CDK17 CDK19 CDK2 CDK6 CDKAL1 CDKN1A CEL CELA1 CELF1 CELF2 CEMIP2 CEP170 CEP83 CERS6 CHADL CHD7 CHFR CHI3L1 CHMP1A CHMP3 CHMP4A CHMP5 CHN2 CHORDC1 CHRNG CHST11 CHST15 CHST6 CIITA CIRBP CLCF1 CLCN7 CLEC16A CLEC2D CLINT1 CLIP2 CLK3 CLN6 CLPP CLPTM1L CLSTN1 CLTC CLU CMTM7 CNDP2 CNN2 CNOT2 CNOT9 CNP CNR2 COBL COL15A1 COL16A1 COL5A3 COL8A1 COL9A1 COMMD10 COPE COPS2 COQ8B CORO7 COX20 CPE CPSF6 CREBBP CREBRF CREG2 CRLF2 CRMP1 CROCC CRY2 CRYAB CRYGN CSF2RA CSNK1D CSNK1G2 CSRNP1 CSRP2 CST3 CTBP1 CTBP2 CTDP1 CTDSP2 CTNNA1 CTNNB1 CTNNBL1 CTNND2 CTNS CTPS1 CTSB CTSC CTSS CTTNBP2NL CUL3 CUX1 CXCL16 CXCR4 CYFIP1 CYTH1 CYTH4 CYTIP D2HGDH DAAM2 DAZAP1 DBX2 DCAF10 DCAF16 DCAF7 DCPS DCUN1D1 DCUN1D2 DDR1 DDX11 DDX39A DDX3Y DDX5 DDX50 DEK DENND1A DENND3 DENND4B DENND5A DENND6B DENR DERL1 DEXI DGCR2 DGKD DGKG DGKH DHPS DHX16 DHX8 DHX9 DIP2B DIP2C DIPK1B DLGAP2 DMTF1 DNAJB1 DNAJB6 DNAJB9 DNAJC14 DNAJC3 DNASE1L1 DNM1L DNM2 DNMT1 DOCK10 DOCK9 DOP1B DOT1L DPEP1 DPP6 DPP9 DPYSL2 DST DTNA DUS4L DUX4 DVL1 DVL3 DYNC1LI2 DYRK1A E2F4 E4F1 EBF1 ECD ECI1 EDEM1 EDF1 EEF1A1 EEF1AKMT3 EEF1D EEF2K EEPD1 EGFL7 EGR1 EHD4 EIF1 EIF3F EIF3K EIF4A2 EIF4E2 EIF4E3 EIF4G1 EIF4G3 EIF4H ELF1 ELF4 ELK3 ELMO1 ELMOD1 ELOVL5 ELP2 EMC10 EMC3 EMC9 EML4 ENAM ENG ENO1 ENTPD5 EP400 EPB41L2 EPC2 EPM2A EPN1 EPOR EPS15L1 ERBB2 ERBIN ERCC3 ERCC6L2 ERF ERG ERICH1 ESF1 ESR1 ESRRA ETS2 ETV5 ETV6 EVL EWSR1 EXD3 EXOC7 EZH2 F3 FABP3 FAF1 FAIM2 FAM107A FAM111A FAM131C FAM133B FAM193B FAM53B FAM89B FBRSL1 FBXO21 FBXO25 FBXO31 FBXO42 FBXO7 FBXW5 FBXW9 FCGRT FDFT1 FGD2 FGFR1 FGFRL1 FKBP4 FLT3 FLT4 FLYWCH1 FNBP1 FOSB FOXK2 FOXN3 FOXO1 FOXP1 FOXRED2 FPGS FRG1 FRYL FTH1 FTL FUS FUT7 FYCO1 FYTTD1 GAB1 GAB2 GABBR1 GABPB2 GAK GALNS GAPDH GARIN2 GAS2L3 GAS6 GAS7 GBP3 GBP4 GDAP1 GFAP GGNBP2 GINM1 GMFG GNA11 GNA15 GNAI3 GNAQ GNAS GNB1 GNG7 GNL2 GNPTAB GNPTG GOLGA4 GOLGA8B GON4L GOT2 GPBP1L1 GPM6B GPNMB GPR155 GPR37L1 GPSM1 GPX7 GRAMD1A GRAMD4 GRHL1 GRIK3 GRK2 GSE1 GSK3A GSR GTF2H1 GTPBP4 GUK1 H3-3A H3C4 HACD2 HACL1 HAUS6 HBA1 HBA2 HBB HBP1 HBS1L HDAC11 HDAC3 HDAC6 HDAC8 HDGFL3 HDLBP HEATR4 HECTD1 HELZ HERC3 HERC4 HIF1A HIPK2 HIVEP2 HM13 HMCES HMCN1 HMGB1 HNRNPA1 HNRNPA2B1 HNRNPH1 HNRNPK HNRNPM HNRNPR HNRNPU HNRNPUL1 HOMER2 HP1BP3 HPF1 HRH2 HS6ST1 HSCB HSD17B12 HSD17B13 HSPE1 HSPG2 HTRA1 HUWE1 HYDIN ICOSLG IDS IFT140 IFT88 IGF2 IGF2BP3 IGFBP7 IGK IGSF21 IGSF3 IKBKG IKZF1 IL15 IL18BP IL22RA1 IL3RA IL6R IMPDH1 ING4 ING5 INO80 INPP5A INPP5D INSR INTS1 IPO7 IPO9 IQGAP2 IRF2 IRF2BPL IRF8 IRF9 IRGQ ISCU ITM2B ITM2C ITPK1 ITPR1 ITPR2 ITSN2 IVD JAK2 JAM3 JARID2 JCHAIN JMJD1C JMJD7 JPT2 JUP KANSL1 KAT2B KAT6A KAT8 KATNAL1 KCMF1 KCNAB2 KCNB1 KCNK6 KDM2A KDM2B KDM4A KDM4B KDM4C KDM5B KDM6A KEL KHDRBS1 KHSRP KIAA1217 KIAA1549 KIF18A KLF10 KLF13 KLF2 KLHDC4 KLHL12 KLHL24 KLHL5 KMT2A KMT2B KMT2C KMT2E KRR1 KYAT1 KYNU LAIR1 LAMP1 LAPTM5 LARGE1 LARP1 LARS2 LAS1L LASP1 LATS1 LATS2 LBR LCOR LCORL LCP2 LDB1 LDHA LDLRAD4 LEF1 LFNG LGALS3BP LHPP LILRA2 LILRB3 LIMD1 LIX1L LMAN2 LMNB2 LPAR6 LRCH1 LRCH4 LRP1 LRP5 LRRC37A3 LRRC47 LRRC8D LRRFIP1 LRRFIP2 LSM14A LSM14B LYRM4 LYZ MACF1 MAD1L1 MAFK MAGT1 MAML2 MAML3 MAN2B1 MAP1LC3B MAP1S MAP2K3 MAP4 MAP4K4 MAP4K5 MAP7 MAPK1 MAPK8IP3 MAPKBP1 MARCKSL1 MATR3 MBP MBTD1 MCF2L2 MCFD2 MCM4 MDM2 MDM4 MDN1 ME3 MECOM MED12 MED13L MED15 MED16 MED25 MEF2A MEF2C MEF2D MEGF6 MEGF9 MEPCE METRNL METTL13 METTL8 MFGE8 MFSD8 MGA MGLL MGRN1 MIS18BP1 MKLN1 MKNK2 MKRN1 MLEC MLXIP MME MMP17 MMP25 MNAT1 MOB3A MOG MON2 MORF4L1 MPG MPRIP MPZL1 MRC1 MRPL37 MRPL38 MRPS33 MRPS6 MSANTD2 MSI2 MSL1 MTAP MTCL2 MTMR3 MTO1 MTSS1 MUC4 MUTYH MXD4 MYB MYH3 MYH9 MYL6 MYO15B MYO18B MYO5A MYO7A MYO9B MYRF MZB1 N4BP2L1 N4BP3 NAAA NACC2 NAGLU NAIP NAP1L1 NAPSA NAXE NBEAL2 NBPF19 NCAPH2 NCOA3 NCOA6 NCOR2 NDRG2 NDUFA3 NDUFAF7 NEBL NEIL1 NELFB NF1 NF2 NFASC NFATC3 NFIC NFIX NIBAN3 NIN NMNAT2 NOC4L NOD1 NOL4L NOP58 NOP9 NPEPPS NPHP3 NPIPA1 NPIPB4 NPIPB5 NPL NPM1 NR2C1 NR3C1 NRCAM NRDC NSD2 NSF NSL1 NTN1 NTRK2 NTRK3 NUB1 NUDCD3 NUDT21 NUP188 NUP205 NUP214 NUP43 NUTM2A NUTM2B OAS1 OAZ1 OCLN OGFR OGT OLFM2 OPA1 OR10K1 OR5P2 ORAI2 OSBPL2 OSER1 OTUD5 P2RY6 P2RY8 P4HA1 PABPC1L PABPN1L PACRG PACS2 PACSIN2 PAFAH1B1 PAFAH1B2 PAIP2 PALM PAN3 PANK4 PAPOLA PARL PATJ PAX3 PAX5 PAX7 PBLD PBXIP1 PCCA PCDHGA4 PCDHGA5 PCDHGA7 PCDHGB5 PCDHGB6 PCGF3 PCK2 PCNP PCNT PDCD6 PDCD6IP PDE12 PDE4B PDE4D PDE4DIP PDGFA PDIA6 PDLIM1 PDPR PEAK1 PEMT PEX1 PEX11B PEX26 PFAS PFKFB3 PFKL PFN1 PGLS PGM2 PHC1 PHC2 PHF3 PHLDB3 PHTF1 PIAS4 PICALM PID1 PIEZO1 PIF1 PIGF PIK3CD PIK3R1 PIK3R3 PIM3 PISD PKD1 PKN1 PLA2G2C PLCH2 PLEC PLEKHG1 PLEKHH2 PLEKHM1 PLEKHO2 PLIN2 PLP1 PLPP4 PLXNB2 PM20D1 PMF1 PML PMP2 PNPLA7 PNPLA8 POGLUT2 POGLUT3 POLA2 POLR2E POLR2J POLR2J3 POTEI PPARGC1B PPIAL4G PPIG PPIP5K1 PPM1F PPM1K PPP1R12C PPP1R13L PPP1R16A PPP1R16B PPP1R1B PPP1R37 PPP2R1A PPP2R3B PPP2R5C PPP4R2 PPP4R3A PPP6R2 PPTC7 PRC1 PREX1 PRIM1 PRKAR2A PRKCH PRKCZ PRMT2 PRODH2 PRPF8 PRR14L PRR5L PSD3 PSMA1 PSMD8 PSPC1 PSPH PTBP1 PTBP3 PTCD2 PTDSS2 PTGES2 PTMA PTN PTPN11 PTPRE PTPRJ PTPRN2 PTPRZ1 PTTG1IP PUM1 PUS3 PWWP2B PXDN QSOX2 QTGAL R3HDM4 RAB11B RAB11FIP1 RAB21 RAB29 RAB2A RAB31 RAB35 RAB3GAP1 RAB9A RABEP2 RABGGTB RABL6 RACK1 RAG1 RAI1 RALGDS RANBP10 RAP2C RAPGEF1 RAPGEF3 RARA RASA2 RASA3 RASAL3 RASSF1 RASSF8 RAVER1 RB1 RB1CC1 RBAK RBM12B RBM14 RBM17 RBM26 RBM38 RBM5 RBMX2 RCBTB2 RCC1 RCSD1 RDH11 RDX REEP5 REL RELB REST REXO1 RFTN1 RHBDD2 RHBDF2 RHOA RHOG RHOH RHOT1 RHOT2 RHPN2 RIC1 RILPL1 RIPK1 RIPOR1 RIPOR2 RIPPLY3 RMND5A RNASE2 RNF103 RNF123 RNF125 RNF126 RNF145 RNF152 RNF213 RNF216 RNF4 RNPEP RORA RPL18 RPL22 RPL27 RPL3 RPL30 RPL36 RPL38 RPL4 RPL6 RPL7A RPLP1 RPLP2 RPP14 RPS12 RPS19 RPS28 RPS29 RRAGD RRAS2 RRBP1 RREB1 RRM2 RRP15 RTN3 RUNX1 RUNX1T1 RXRA S100Z SACK1D SALL2 SAMD4A SAMD5 SAMHD1 SAR1B SARNP SAV1 SBF1 SBNO2 SCAF1 SCAF4 SCAF8 SCARB1 SCARB2 SCD5 SCML2 SCN4A SCNN1A SCRG1 SDC3 SDF4 SDHA SDK2 SEC14L2 SELENOF SELPLG SEMA5A SEMA6A SENP6 SERF1A SERINC1 SETD2 SF1 SF3B1 SFMBT1 SFSWAP SFT2D2 SFXN2 SH2B1 SH2D3C SH2D4B SH3BP2 SH3BP5 SH3GL1 SH3TC1 SHANK1 SHANK3 SIDT2 SIN3A SINHCAF SIPA1 SIPA1L3 SIX3 SKIC2 SLBP SLC12A6 SLC12A7 SLC16A3 SLC19A1 SLC23A1 SLC25A25 SLC25A3 SLC25A37 SLC25A43 SLC27A1 SLC29A1 SLC30A4 SLC33A2 SLC35E2B SLC35E3 SLC35E4 SLC35G2 SLC36A1 SLC38A1 SLC38A12 SLC38A9 SLC39A1 SLC39A9 SLC43A2 SLC45A3 SLC49A3 SLC4A4 SLC66A2 SLC6A8 SLC71A1 SLC7A5 SLC7A6 SLC9D1 SLFN11 SMAD3 SMARCA4 SMARCC1 SMC4 SMG1 SMIM3 SMIM35 SMOC1 SMPD4 SMTN SNAP47 SNRNP200 SNRNP35 SNRPA1 SNRPN SNTB2 SNX19 SNX2 SNX27 SNX8 SNX9 SOD2 SON SORBS3 SOX10 SP140 SPAG9 SPARC SPATA22 SPATA9 SPCS1 SPEN SPI1 SPIN1 SPINT2 SPN SPOCK1 SPOCK2 SPPL2B SPPL3 SPRN SPRY1 SPTBN1 SQSTM1 SREK1IP1 SRP72 SRPK2 SRRM2 SRSF1 SRSF9 SS18 SS18L1 SSBP2 SSH2 ST3GAL1 ST6GAL1 ST6GALNAC5 ST6GALNAC6 STAC2 STARD3 STIM1 STIP1 STK11 STK32B STK38 STK40 STN1 STRIP2 STRN4 STT3B STX10 STX16 SUB1 SUGP2 SULF2 SUMF1 SUMO2 SURF1 SUZ12 SWAP70 SYCE1 SYNCRIP SYNE1 SYNE3 SYNGR1 SYNPO SYTL1 SYTL2 SYTL3 TADA2B TAF1 TAF11 TAF13 TAL1 TAMALIN TANGO2 TANGO6 TAP1 TAPT1 TASOR2 TASP1 TBC1D1 TBC1D13 TBC1D14 TBC1D24 TBCD TBCEL TBL1XR1 TBP TCF12 TCF25 TCF3 TCF4 TCL1B TDRD3 TEAD2 TECR TEFM TENM4 TEP1 TERF2 TESK2 TEX264 TF TFDP2 TGFB1 TGIF1 THAP11 THEMIS2 THOC2 THOP1 TIAL1 TIAM1 TIMM10 TIMM13 TIMM23B TIMP2 TKT TLCD4 TLR4 TM7SF3 TMBIM4 TMC2 TMC6 TMCC2 TMED6 TMEM106A TMEM107 TMEM117 TMEM131L TMEM138 TMEM18 TMEM184B TMEM217 TMEM236 TMEM259 TMEM41B TMEM86A TMEM91 TMOD3 TMPO TMSB15B TNFRSF12A TNFRSF14 TNFSF4 TNK2 TNKS TNR TNS1 TNS3 TOLLIP TOM1 TOP2B TP53INP1 TPM1 TPM4 TPST1 TPT1 TRA TRA2B TRABD TRAPPC9 TRB TRDMT1 TREM2 TRIM22 TRIM8 TRIO TRIP12 TRMT2B TRPM2 TRPS1 TSC22D1 TSLIG1 TSPAN14 TSPAN5 TSPAN7 TSPO2 TTC16 TTC3 TTC39C TTC7A TTLL1 TTYH3 TUBA1A TUBA1B TUBA8 TUBB4B TUBGCP2 TUBGCP3 TXNDC11 TXNIP TXNL4A TXNRD1 UBA2 UBA7 UBAC1 UBAC2 UBAP1 UBASH3B UBE2B UBE2E1 UBE2E2 UBE2J2 UBE3A UBN1 UBR5 UBXN7 UIMC1 ULK1 UMAD1 UNKL URAD URB1 USP10 USP11 USP25 USP34 USP6NL USP9X USP9Y UTP6 UTRN UVSSA VAV2 VCAN VIM VPS11 VPS18 VPS37B VPS41 VPS9D1 VSNL1 VWA1 WASF2 WASHC1 WDR1 WDR37 WDR45 WDR45B WDR5 WDR6 WDR70 WDR86 WDR90 WDSUB1 WFDC1 WHAMM WIPF2 WNT10B WNT9A WSCD1 WWOX WWTR1 XIAP XKR9 XYLB YBX1 YES1 YIPF4 YLPM1 YPEL5 YWHAB YWHAE YWHAQ YWHAZ ZACN ZBED1 ZBTB16 ZBTB20 ZBTB7A ZC3H12D ZC3HAV1 ZC4H2 ZCCHC24 ZCCHC7 ZDHHC20 ZDHHC22 ZEB1 ZEB2 ZFAND2A ZFAND3 ZFP36 ZFP36L1 ZFP36L2 ZHX3 ZMIZ1 ZMYM2 ZMYM5 ZNF124 ZNF136 ZNF160 ZNF184 ZNF217 ZNF250 ZNF268 ZNF292 ZNF296 ZNF317 ZNF331 ZNF33B ZNF345 ZNF346 ZNF382 ZNF394 ZNF423 ZNF468 ZNF493 ZNF500 ZNF549 ZNF557 ZNF570 ZNF587B ZNF680 ZNF708 ZNF71 ZNF747 ZNF782 ZNF793 ZNF852 ZNRF2

Column: 13059_2020_2043_MOESM3_ESM.xlsx-80WGSsamples_FusionCatcher_SV_c-geneB
Genes (1604): AARS1 ABAT ABCA2 ABCB5 ABI1 ABL1 ABL2 ABR ACAD9 ACAP3 ACOT7 ACOT9 ACRBP ACTB ACTG1 ACTN4 ACTR3B ACVR2B ADA2 ADAM17 ADAM8 ADD1 ADGRA3 ADGRE2 ADGRE5 ADPRHL1 ADRM1 AEBP2 AFF1 AFF3 AFF4 AGAP3 AGAP5 AGO2 AHI1 AHNAK AHR AIFM1 AK4 AK7 AK9 AKAP17A AKAP8 AKT1 AKT2 ALDH2 ALK ALKBH4 ALKBH7 AMBRA1 AMD1 AMER1 AMER2 AMFR ANAPC1 ANAPC16 ANAPC2 ANKLE2 ANKRD11 ANKRD13A ANKRD36B ANP32B ANXA11 ANXA8L1 AOAH AP1B1 AP2A1 AP2A2 AP2M1 AP3D1 AP3S1 AP5S1 APC APLF APMAP APOBEC2 APOE APOL4 ARCN1 ARF1 ARHGAP24 ARHGDIA ARHGEF17 ARHGEF2 ARID1A ARID1B ARID4B ARID5A ARIH1 ARIH2 ARL14EP ARL17A ARL17B ARL5C ARL8B ARNT2 ARRB2 ARRDC2 ARSD ARSI ASAH2 ASB12 ASB13 ASMTL ASPSCR1 ASS1 ASTN1 ASXL1 ATAD2 ATAD3B ATF1 ATF3 ATF4 ATF7IP ATG16L1 ATG4C ATG5 ATM ATN1 ATOH8 ATOSA ATP11A ATP11B ATP1A2 ATP1B2 ATP2A1 ATP2B1 ATP2C2 ATP5ME ATP5MF ATP5PD ATP6V0C ATP6V0D1 ATP6V1C1 ATRAID ATRX ATXN2 ATXN3 AXDND1 AZIN1 B2M B3GALNT2 B3GNT2 BABAM2 BACE2 BACH2 BAHD1 BAIAP2 BANK1 BANP BATF3 BAZ1B BBS5 BCAP29 BCAS1 BCDIN3D BCKDHA BCL2 BCL2L12 BCL6 BCL7A BCL7C BCOR BCR BGLAP BID BIN1 BIN2 BIRC6 BLNK BLTP3A BMP7 BMS1 BNIP2 BRAF BRD1 BRD3 BRD4 BRF1 BRF2 BRWD1 BSG BTBD2 BTBD6 BTF3L4 BTN2A2 BUD31 C1QTNF3 C3 CABP7 CABYR CACNA1A CALCOCO2 CALM1 CALM2 CALML4 CAMK2A CAMK2B CAMKK1 CAPN15 CAPRIN1 CARHSP1 CARM1 CASC3 CASP2 CASP8 CATSPER2 CBFA2T3 CBX3 CBX4 CCAR1 CCBE1 CCDC117 CCDC12 CCDC170 CCDC28A CCDC32 CCDC62 CCDC88C CCDC9 CCN2 CCND3 CCNG2 CCNI CCNYL1 CCT3 CCT8 CD163 CD19 CD63 CD74 CD79B CD81 CD83 CD99 CDC123 CDC42 CDC42EP1 CDC42EP2 CDC42EP4 CDC6 CDHR4 CDK11B CDK16 CDK18 CDK19 CDK2AP1 CDK5RAP2 CDK6 CDK8 CDKL1 CDKN1A CDR2 CDV3 CDX2 CEL CEMIP2 CFL1 CGNL1 CHD1L CHD7 CHI3L1 CHL1 CHODL CHPT1 CHST11 CHST12 CHST15 CIB4 CIC CIITA CIRBP CIRSR CITED1 CKB CLCC1 CLCN7 CLDN11 CLEC16A CLIP2 CLK1 CLK3 CLPTM1L CLSPN CLSTN2 CLU CLVS1 CNBD1 CNDP2 CNIH4 CNN2 CNN3 CNOT1 CNOT2 CNOT4 CNOT6L CNOT8 CNP CNPPD1 CNR2 COBL COG3 COG5 COG8 COL16A1 COLGALT1 COLQ COMMD2 COMMD5 COP1 COPB1 COPRS COPS2 COX6A1 CP CPE CPED1 CPLANE2 CRABP2 CRAMP1 CRCP CREBBP CRELD2 CRHBP CRLF2 CRLF3 CROCC CRYL1 CSE1L CSF1R CSF2RA CSGALNACT2 CSNK1D CSNK1E CSNK1G2 CSNK2A2 CSNK2B CSRNP1 CTBP1 CTBP2 CTCF CTDP1 CTDSP1 CTNNA1 CTNND2 CTSA CTSB CUL1 CUL3 CUL4B CXCL16 CXCR4 CXXC5 CYB561 CYB5D2 CYFIP1 CYFIP2 CYTL1 D2HGDH DAZAP1 DBN1 DCAF10 DCAF11 DCAF16 DCAF17 DCAF6 DCP2 DCX DDOST DDR1 DDX10 DDX11 DDX17 DDX41 DDX5 DEDD2 DEGS1 DENND2A DENND5A DENND6A DFFA DGKG DGKH DGKI DHPS DHX30 DHX35 DHX36 DHX9 DIAPH1 DIP2B DIP2C DIPK1B DLGAP2 DNAH10 DNAJB1 DNAJC3 DNAJC4 DNASE1L1 DNER DNM2 DNM3 DNTT DOCK10 DOT1L DPYSL2 DPYSL3 DSN1 DTNBP1 DUS4L DUX4 DYNC2LI1 DYRK1A DYRK2 EBF1 EDEM1 EDEM2 EEF1A1 EEF1D EEF2 EGFL7 EGLN2 EGR2 EHMT1 EIF2B5 EIF3F EIF3H EIF4A1 EIF4E2 EIF4ENIF1 EIF4G2 EIPR1 ELAVL1 ELF1 ELF3 ELK4 EMC3 EMC6 ENAM ENDOU ENG ENO1 ENO3 ENOSF1 ENTPD4 EP300 EP400 EPG5 EPN1 EPOR ERAS ERBB2 ERCC2 ERG ERICH1 ERMN ESAM ESD ESF1 ESRRA ESYT2 ETF1 ETFB ETS1 ETS2 ETV6 EVC2 EWSR1 EXOSC10 EXT2 EZR F3 FAAH2 FABP5 FAM110A FAM120C FAM131C FAM133B FAM13B FAM161B FAM177B FAM193A FAM229A FAM53A FAM53B FAM90A1 FAM91A1 FANCI FASN FASTK FBLN2 FBRSL1 FBXO25 FBXO7 FBXW11 FBXW5 FCGBP FCHO1 FEM1C FGF7 FGFR1 FGFR1OP2 FGFR4 FKBP9 FLT3 FLYWCH1 FMN2 FNBP4 FNIP1 FNTA FOXJ3 FOXK2 FOXO1 FOXP1 FPGS FRMD4B FTH1 FUCA1 FURIN FUS FYTTD1 GAB1 GABPB2 GAK GAL3ST2 GALNS GAPDH GARRE1 GAS7 GCNA GEMIN7 GFAP GFOD2 GGCT GGNBP2 GGT1 GH1 GIPC1 GIT2 GJC3 GLRA2 GNA11 GNA12 GNA15 GNAS GNB1 GNG7 GNPTG GOLGA3 GOLGA8M GON4L GOSR1 GPAA1 GPATCH2 GPBAR1 GPBP1 GPM6B GPR157 GPSM1 GPT GRB7 GRK2 GRM2 GSDMD GSE1 GSN GTF2E2 GYPB H2BW2 HACD2 HAPLN2 HAPLN3 HAS3 HAUS3 HAUS6 HBB HBS1L HCFC1R1 HDGF HDGFL2 HECA HIF1A HIPK2 HIVEP1 HMBS HMCN1 HMGA1 HMGB1 HMGN2 HNRNPA2B1 HNRNPC HNRNPF HNRNPH1 HNRNPH3 HNRNPK HNRNPL HNRNPU HNRNPUL1 HOXA9 HS6ST1 HSCB HSD17B12 HSF1 HSH2D HSP90AB1 HSPA4L HTRA1 HYDIN ICOSLG ID1 IDS IER2 IFI35 IFITM2 IFT57 IGF2BP3 IGFBP7 IGK IGSF21 IL15RA IL32 IL3RA IL4R IL6ST ILF3 IMPDH1 ING1 ING5 INPP5A INSR INTS11 INTS3 IPO4 IQCB1 IRAK4 IRF2 IRF2BP2 IRF2BPL IRF3 IRGM IRX4 ISYNA1 ITFG2 ITGA10 ITM2B ITPR2 ITSN2 JADE2 JAK2 JCHAIN JUP KANK3 KANSL1 KAT6A KAT8 KATNAL1 KBTBD4 KCTD5 KCTD7 KDM2B KDM4B KDM5D KDM6B KHDRBS2 KIAA0319L KIF1A KIF3A KLC1 KLF10 KLF11 KLF13 KLF16 KLF2 KLF6 KLHL12 KLHL2 KLHL24 KLHL36 KLHL6 KMT2A KMT2E KYNU LAIR1 LASP1 LBH LDHA LDHB LDLR LDLRAD4 LEF1 LENG8 LFNG LGI1 LHPP LILRA2 LILRB3 LIMD1 LIMD2 LIN52 LLGL1 LMNB2 LPAR2 LPAR6 LRCH1 LRCH3 LRIG1 LRP4 LRP5 LRP6 LRRC14 LRRC37A2 LRRC37A3 LRRN2 LSP1 LTA4H LTB4R LUC7L LUC7L2 MAD1L1 MAEA MAFK MAGT1 MALT1 MAML2 MAP3K1 MAP3K4 MAP4 MAP4K5 MAP7D1 MAPK1 MAPK8IP1 MAPK8IP3 MAPKBP1 MARCKS MARK2 MAZ MBP MBTPS1 MCCC1 MCCC2 MCM3AP MDFIC MDK MDM2 MDM4 MECOM MECP2 MED1 MED12 MED15 MED16 MED20 MED22 MED25 MEDAG MEGF6 MEGF8 MEGF9 METRNL METTL3 MEX3C MGAT1 MGAT4A MGAT4B MGRN1 MICAL1 MIDEAS MIDN MIER1 MINPP1 MIS18A MKNK2 MLLT1 MLLT3 MLXIP MNT MOB2 MOB3A MOB4 MOCOS MORC2 MORC3 MORF4L1 MPP1 MPRIP MRC1 MRM2 MRPL38 MRPL41 MRPS33 MRPS6 MSH5 MSL1 MSN MSRB3 MT3 MTA1 MTA3 MTCL2 MTFR2 MTMR2 MTO1 MTREX MTSS2 MUTYH MXD4 MXI1 MYB MYBL2 MYDGF MYH11 MYH9 MYL12B MYO15B MYO9B MYOM3 MZB1 NAA25 NABP2 NACA NACC1 NACC2 NADK2 NAIP NAP1L1 NAPRT NAPSA NASP NBDY NBPF1 NBPF10 NCAPD3 NCF4 NCK1 NCLN NCOR2 NDRG1 NDRG2 NEBL NEIL1 NEIL2 NEK6 NELFB NELL2 NF1 NFE2L2 NFIX NFU1 NFYB NIBAN3 NIPBL NKAIN4 NLGN3 NOA1 NOC4L NOL4L NOL9 NOP56 NOP58 NOTCH1 NPAS3 NPDC1 NPEPL1 NPIPA1 NPIPB4 NPIPB5 NPM1 NPR2 NPR3 NR3C1 NR4A1 NRIP1 NSD2 NSF NSMAF NTRK2 NTRK3 NUCKS1 NUDCD3 NUDT22 NUDT4 NUMB NUMBL NUP107 NUP153 NUP214 NUP43 NUTM2A NUTM2B NUTM2G NVL OAS1 OAZ1 OCA2 OCIAD1 OCLN OFD1 OPHN1 OR3A2 OR7D2 ORAI1 OS9 OSBP2 OSBPL9 OTUD7B OVCH1 OVCH2 P2RX5 P2RY8 P4HA1 PABPC1 PABPC1L PABPN1L PACC1 PACS1 PACS2 PACSIN2 PAFAH1B2 PAICS PALM PALS1 PAMR1 PAN3 PANK4 PAPOLA PAQR6 PARL PARP12 PAX5 PAX6 PBX1 PCDH9 PCDHGA1 PCDHGA11 PCDHGA12 PCDHGA2 PCDHGB5 PCGF3 PCIF1 PCMT1 PDCD6 PDCD6IP PDE1C PDE4B PDE7A PDGFA PDGFRA PDGFRB PDLIM2 PDPR PDZK1IP1 PER2 PFKL PFKP PGAP6 PGLS PHC2 PHF20L1 PHF23 PHYHD1 PI4KA PIAS2 PICALM PIDD1 PIEZO1 PIGF PIGU PIK3CD PIK3R1 PIK3R4 PIPOX PIR PISD PITPNA PKD1 PKM PLA2G15 PLA2G2C PLA2G4B PLCB1 PLCXD1 PLEC PLEKHA2 PLEKHA7 PLEKHB2 PLEKHO1 PLIN2 PLIN3 PLXNB2 PMAIP1 PML PMS2 PMVK PNCK PNPLA7 PNRC1 POC1B-GALNT4 POLD4 POLR2B POLR2J3 POLR3A POMGNT1 POR POTEI PPAN-P2RY11 PPIAL4G PPIL2 PPIP5K1 PPM1A PPM1D PPP1CB PPP1CC PPP1R12C PPP1R3F PPP1R9B PPP4R2 PPP4R3A PPP6C PPP6R1 PPP6R2 PPTC7 PRDM15 PRDX5 PRKAR1B PRKCA PRKD2 PRKD3 PRKDC PRKRIP1 PRMT7 PRPF31 PRPF38A PRRC2B PSD2 PSMA6 PSMB1 PSMB8 PSMB9 PSME1 PSPC1 PSTPIP2 PTBP1 PTBP3 PTCD2 PTCD3 PTGES2 PTGR3 PTK2 PTK2B PTMA PTMS PTP4A1 PTP4A2 PTP4A3 PTPN11 PTPN18 PTPRZ1 PTTG1IP PUM1 PUS3 PXK PYGM QKI QRICH1 R3HDM4 RAB11FIP4 RAB24 RAB27A RAB29 RAB38 RAB44 RAB5B RABEP2 RABGEF1 RABL6 RAC2 RACK1 RAD23A RAD51B RAF1 RALGAPA1 RALGDS RANBP1 RANBP9 RANGAP1 RANGRF RAP1GAP2 RAPGEF1 RAPGEFL1 RARA RASA3 RASA4 RASD2 RASGRP2 RASSF2 RAVER1 RB1 RBAK RBAK-RBAKDN RBBP6 RBBP7 RBBP8 RBFOX2 RBM17 RBM3 RBM38 RBM39 RBM8A RBMXL1 RCAN1 RCN3 RCSD1 RCVRN RDX REC8 REEP2 REEP3 REPIN1 RER1 REV3L REXO1 RGS17 RHEB RHOA RHOF RHPN2 RILPL2 RIMKLB RMND5A RMND5B RMP64 RNASE2 RNASEH2B RNASET2 RNF126 RNF135 RNF138 RNF166 RNFT2 RNPEPL1 RNPS1 RO60 RPAIN RPL22 RPL29 RPL3 RPL6 RPL7A RPLP1 RPRD1A RPS15A RPS16 RPS26 RPTOR RRM1 RRM2B RSF1 RSRC2 RTF1 RTN3 RTN4 RUFY3 RUNX1 RUNX1T1 RWDD3 RYBP S100A11 SACK1D SACM1L SAMD4A SAMD4B SAMHD1 SARNP SASH1 SBF1 SBNO2 SCAF4 SCAMP4 SCD5 SCMH1 SCN1B SCO2 SDC3 SDF4 SDHA SEC14L2 SEC62 SELENOO SELENOS SELENOW SEMA6A SENP3 SERINC3 SERPINB9 SESN3 SET SETD2 SETD3 SETD5 SF1 SF3A2 SF3A3 SF3B1 SFMBT1 SFPQ SFXN1 SGTA SH2B2 SH2D3C SH3GL1 SH3PXD2A SH3PXD2B SH3TC1 SHISAL2A SIAH1 SIAH2 SIK3 SIRT3 SKI SLAIN1 SLAIN2 SLC12A6 SLC12A7 SLC12A9 SLC16A3 SLC16A8 SLC17A5 SLC23A1 SLC25A11 SLC25A3 SLC25A37 SLC25A5 SLC25A6 SLC2A1 SLC35E3 SLC38A1 SLC38A2 SLC38A6 SLC39A13 SLC41A1 SLC45A2 SLC4A1 SLC66A2 SLC6A16 SLC6A8 SLC75A1 SLC7A5 SLC7A6 SLCO2B1 SLFN12 SMAD1 SMAP1 SMAP2 SMARCA1 SMARCA2 SMARCA4 SMCHD1 SMCO3 SMG1 SMIM14 SMIM17 SMIM35 SMKR1 SMN1 SMOX SMPD4 SMPDL3A SNAP23 SNAP47 SNIP1 SNN SNRK SNRNP200 SNRNP70 SNRPN SNX22 SNX27 SNX5 SNX6 SOCS2 SOCS4 SOD2 SORCS2 SOS2 SOX10 SP110 SP140 SP9 SPAG9 SPARC SPATA33 SPATA9 SPCS2 SPDEF SPIDR SPIN1 SPINT2 SPN SPOCK1 SPOUT1 SPPL2B SPRED3 SPRN SPRY2 SPTB SPTBN1 SPTBN5 SQOR SRA1 SREK1IP1 SRP72 SRP9 SRPK2 SRPRB SRRM2 SRSF1 SRSF10 SRSF11 SRSF4 SRSF5 SRSF7 SRSF8 SS18 SSH2 SSPN SSU72 SSX1 ST3GAL3 ST3GAL4 ST6GALNAC5 ST6GALNAC6 STAB1 STAG2 STARD3 STAT3 STK11 STK24 STK38 STRBP SUGP2 SUMO3 SUN1 SUPT3H SUSD1 SUSD6 SUZ12 SWAP70 SYCE1 SYCP3 SYNE1 SYNE3 SYNPO SYPL1 SYTL2 TAB2 TACC1 TACO1 TADA2B TAF13 TAF15 TAF1D TAF4 TAGLN TAGLN2 TARBP1 TAS2R19 TASP1 TATDN1 TBC1D14 TBC1D19 TBC1D3 TBCD TBCEL TBKBP1 TCF3 TCF4 TCP1 TECR TECTA TEKT3 TENM1 TERT TESC TESK2 TEX101 TEX29 TEX30 TFE3 TFIP11 TGFB1 TGFBR1 TGIF1 TGIF2 THAP4 THOC6 THOC7 THRAP3 TIAM2 TIGAR TIMM23B TIMP2 TIPARP TJAP1 TJP2 TLE5 TLK1 TMBIM6 TMCC1 TMED6 TMEM119 TMEM131L TMEM150C TMEM170A TMEM178B TMEM216 TMEM236 TMEM259 TMEM263 TMEM41B TMPO TMSB4X TNFRSF1A TNK2 TNKS TNR TNS1 TNS3 TOLLIP TOP2B TOR2A TOR4A TOX4 TP53INP1 TPD52L2 TPH2 TPM1 TPM4 TPT1 TPTE TRA TRA2B TRABD TRAF2 TRB TREML1 TRIM22 TRIM24 TRIM26 TRIM58 TRIM69 TRPV5 TSC2 TSC22D3 TSC22D4 TSFM TSLP TSNAX TSPAN13 TSPAN3 TSPAN4 TSSC4 TTC19 TTC3 TTC32 TTC7A TTYH1 TTYH2 TUBB4B TUBGCP3 TUNAR TVP23A TXN2 TXNDC11 TXNDC2 TXNIP TYSND1 UBAC2 UBALD2 UBASH3B UBB UBC UBE2A UBE2E3 UBE2I UBE2K UBE2V2 UBP1 UBR4 UBTF UBXN4 UHRF2 ULK4 UMAD1 UNC119B UQCR10 USB1 USP12 USP18 USP22 USP24 USP36 USP4 USP54 USP7 USP9Y UXS1 VAMP3 VASP VHL VIM VMP1 VPS36 VPS4A VPS50 VPS53 VSTM2L VTI1B WAC WASHC1 WASHC3 WBP1L WDFY4 WDR1 WDR37 WDR47 WDR5 WDR70 WDR83OS WDR86 WDR90 WHAMM WHR1 WIZ WNT2B WRAP73 WSB1 WSCD1 WT1 WTAP WTIP WWOX WWTR1 XIAP XPNPEP1 XPO1 XPO7 XRCC1 XRN1 YAP1 YPEL1 YPEL5 YWHAB YWHAE YWHAZ YY1 ZBED1 ZBED4 ZBTB18 ZBTB20 ZBTB46 ZBTB7A ZC2HC1B ZC3H12D ZC3H3 ZC3H7A ZCCHC14 ZCCHC24 ZCCHC7 ZDHHC22 ZDHHC3 ZDHHC7 ZEB2 ZFAND3 ZFP36L1 ZFTRAF1 ZFYVE9 ZMYM2 ZMYM5 ZNF124 ZNF160 ZNF221 ZNF276 ZNF292 ZNF326 ZNF382 ZNF429 ZNF438 ZNF445 ZNF468 ZNF470 ZNF493 ZNF511 ZNF521 ZNF568 ZNF580 ZNF587B ZNF598 ZNF706 ZNF707 ZNF768 ZNF782 ZNF787 ZNF793 ZNRF2

Column: 13059_2020_2043_MOESM3_ESM.xlsx-80WGSsamples_deFuse_SV_compare-geneA
Genes (878): AARS2 ABCC5 ABCC9 ABHD12B ABI3BP ABL1 ABLIM1 ACOT7 ACRV1 ACTB ACTR3B ACTR3C ACVR1 ADAMTSL2 ADAP2 ADGRE3 ADM2 AEBP2 AFF1 AGAP4 AGAP6 AGAP9 AGBL1 AHCTF1 AHI1 AKAP13 AKAP17A AKR1C1 AKR1E2 AMDHD1 AMY1C AMY2B ANAPC1 ANK2 ANKRD18A ANKRD18B ANKRD36B ANO1 ANTXRL AP3B1 APOBEC3D AQP7 ARL10 ARL17A ARMCX1 ARMCX2 ASAH2 ASCC1 ASNS ASPSCR1 ATAD3A ATAD3B ATF7IP ATG14 ATP10A ATP1B2 ATP2A3 ATP8A1 ATP9B AZGP1 AZIN1 B2M B3GALNT2 B3GNT2 B3GNT5 BANP BAZ1A BBS12 BBS5 BCAS1 BCL7A BCLAF3 BCR BLK BLOC1S6 BLVRA BMS1 BORCS7 BPTF BRAF BRAP BRD8 BTG1 BTN3A2 C19orf47 C1QL1 C1orf198 C22orf31 C2CD3 C5orf34 C8orf34 C9orf78 CA5B CACNG8 CALB1 CALM2 CAPN6 CARS1 CARTPT CASP8 CBFA2T2 CBFB CCDC117 CCDC12 CCDC142 CCDC144A CCDC28A CCDC50 CCDC57 CCDC88A CCDC88B CCDC90B CCM2 CCND3 CCSER2 CD209 CD276 CD53 CD79B CD81 CD83 CD99 CDH12 CDH23 CDH8 CDK11A CDK11B CDK19 CDT1 CELF4 CERCAM CFAP251 CFAP54 CFI CHCHD2 CHGB CHM CHP1 CHRNB1 CHST11 CHST15 CIITA CISD3 CLPX CLSTN3 CMTM4 CNBD1 CNKSR3 CNOT2 COL28A1 COL6A3 CRACD CRELD2 CRHBP CRIP3 CRKL CRLF2 CSNK1E CSNK1G2 CTBS CTDP1 CTSC CTSL CXCR4 CYB5A CYP4F12 CYTIP DACT3 DAND5 DBNL DBT DCTN4 DCUN1D2 DCX DDT DDX10 DDX11 DDX5 DEDD DEK DENND1A DENND6A DGKD DHX37 DIO2 DIP2C DIPK2B DIS3L DISP1 DMD DMRTC1B DNAAF11 DNAH8 DNAJC18 DNAJC21 DNAL1 DPH1 DPP6 DPY19L1 DPY19L2 DSCAM DSCC1 DYNC2I2 DYRK1A DZIP3 E2F6 EBF1 EFHB EGLN2 EIF1AD EIF3C EIF3CL EIF4A2 ELF1 EMC1 EMP2 ENAM EPCIP EPM2A ERG ERLIN2 ESYT2 ETV6 EWSR1 EXOSC2 F2R FAAH2 FAHD2B FAM217A FAM228B FAM78B FAM90A1 FANCB FARSA FAT3 FBLIM1 FBXL18 FBXL5 FBXO25 FBXO27 FCAR FDFT1 FERRY3 FGF5 FGFR1 FIP1L1 FLCN FLT3 FNDC3A FOXJ3 FOXP4 FPGS FRG1 FRY FRYL FSTL4 G3BP2 GAB1 GABPB2 GABRB3 GABRP GADD45GIP1 GALNT10 GARRE1 GBA1 GBP4 GBP7 GIPR GJC3 GKAP1 GKN2 GLRX5 GNAS GNGT1 GNL3L GNLY GNMT GOLGA2 GOLGA6L1 GPI GPNMB GPR157 GPR174 GPR37L1 GRAPL GRK2 GSE1 GSTM3 GTF2E1 GTF2H2 GTF2I GUK1 GUSB H2BC17 H3C14 HAUS8 HBA1 HBB HERC2 HFM1 HIC2 HLA-A HLA-B HLA-C HLA-DMB HLA-DRB1 HLA-DRB5 HLA-G HMCN2 HMGB1 HMOX2 HNRNPA1L2 HNRNPUL1 HORMAD2 HSPA12A HSPA1A HSPA4 HYDIN IBA57 IFITM1 IFITM2 IFITM3 IFNLR1 IGSF10 IGSF9 IGSF9B IKZF1 IL15 IL17RD IRF2BP2 IRGQ IRX4 ITGAM IYD JADE1 JAK1 JAK2 JDP2 JMJD1C JSRP1 KANK1 KANSL1 KAT6A KATNAL1 KBTBD12 KCNJ10 KDM6A KIAA1191 KIAA1328 KIF18B KIF1B KIF1C KIF20B KIF27 KLF16 KLF2 KLHL23 KLHL33 KLRD1 KMT2A LCA5 LCA5L LCOR LDLR LGMN LILRA1 LILRB2 LIMD2 LIMS1 LLPH LMO1 LPCAT2 LPP LRCH3 LRIF1 LRRC27 LRRC28 LRRC37A LRRC37A2 LRRC37A3 LRRC37B LRRC57 LRRFIP1 LRTOMT LSAMP LSP1 LYPLAL1 LYRM7 LYSMD4 LYZ MAD1L1 MAF MAFK MAP1LC3C MAP3K13 MAP3K5 MAP3K7CL MAP7 MAP7D3 MATR3 MBNL1 MC2R MCFD2 MDN1 ME3 MECP2 MED22 METTL21A METTL2B MIA MINPP1 MISO1 MKNK2 MLLT10 MLLT6 MME MMP23B MOSPD2 MPP7 MPPE1 MRM2 MRNIP MRO MROH9 MRPL39 MRPL49 MRPS15 MRPS17 MRPS18A MSH6 MSN MT-ATP6 MT-ND5 MTHFD2L MTO1 MTPN MTRFR MXRA7 MYB MYH3 MYO16 MYO19 MYO9B MYRIP MYT1L NAA15 NAAA NABP2 NAIP NAP1L4 NAV3 NAXE NCALD NCOR2 NDUFB5 NDUFS3 NEDD4 NETO2 NFKBIB NICN1 NIPAL1 NLK NMT1 NOL4L NOL9 NPC1 NPM1 NRG4 NRIP1 NSD1 NSF NSRP1 NSUN2 NSUN4 NTNG1 NTRK3 NUDC NUDT1 NUGGC NUP155 NUP205 NUP214 NYAP2 OAZ1 OCA2 OCLN OGFOD1 OPHN1 OPRL1 OPTN OR2B6 OR4K2 OR8A1 ORAI1 ORAI2 ORC6 OTOA OTOP1 OVCH1 P2RY8 PABIR3 PABPC1L PACS2 PAF1 PAGE2B PAIP2 PAN3 PANK3 PARP14 PARP15 PARP8 PAX3 PAX5 PAX7 PBX1 PCDHB14 PCDHB3 PCF11 PCGF5 PDE12 PDE4DIP PDE6A PDGFRB PDPR PDXDC1 PFKFB3 PGAM5 PGM2L1 PHF6 PHKA2 PHLDB1 PHYHIPL PI16 PIAS2 PIK3CD PILRB PIM3 PIWIL2 PKD1 PKNOX1 PLEKHG2 PLEKHH1 PLEKHM1 PLEKHM2 PLIN3 PLPP4 PMPCA PMS2 PNMA2 PNPLA7 PNPO PNRC1 POFUT2 POLR2J2 POLR2J3 POMGNT1 POU5F1 PPARA PPEF2 PPIP5K1 PPP1R3B PPP1R3F PPP2R5C PPP3CC PRKX PROSER3 PRP4K PRPSAP1 PRRX1 PSD2 PSME3 PSPC1 PTBP1 PTMA PTOV1 PTPRF PXDN QPCTL R3HDM2 RAB5B RAB9A RABGEF1 RACK1 RAF1 RALGDS RARA RASA4 RASGRP2 RB1 RBM27 RBM38 RCN1 RCSD1 REXO1 RFC2 RFPL1 RGPD3 RHOU RIC1 RIMKLB RIN2 RLN1 RMND5A RNF123 RNF135 RORC RPF2 RPL13A RPL14 RPL18A RPL27 RPL27A RPL28 RPL30 RPL32 RPS3 RPSA RPSA2 RRP7A RSPRY1 RUBCN RUNX1 RUVBL1 SAV1 SBSPON SCARA3 SCD5 SCN11A SCNM1 SCRN3 SDHA SEC14L1 SEC22B SECISBP2L SEMA3E SEMA4D SEMA6B SERF1A SERF1B SERINC5 SESN3 SF1 SF3A3 SFMBT2 SFT2D2 SGCG SH3BGRL2 SH3D19 SHANK3 SHISA5 SHISA9 SIMC1 SINHCAF SIRPA SIX4 SKI SLC17A3 SLC22A16 SLC25A16 SLC2A5 SLC30A2 SLC30A6 SLC31A1 SLC35A3 SLC35E1 SLC35E2B SLC35E3 SLC35F1 SLC38A6 SLC38A9 SLC41A1 SLC4A1 SLC4A8 SLC5A4 SLC60A2 SLC66A2 SLC71A2 SLC7A5 SLCO5A1 SMG1 SMN2 SMU1 SNRPD3 SNX8 SOX5 SPACA6 SPAG9 SPAST SPATA33 SPATS2L SPECC1 SPI1 SPRED1 SRGAP2 SRGAP2B SRP19 SRRM2 SRSF12 SS18 SSBP2 SSX7 ST3GAL1 ST6GAL1 STAC2 STAG3 STAT2 STEAP4 STEEP1 STK32B STON1-GTF2A1L STX3 SUFU SUOX SUPT20H SURF1 SURF6 SUZ12 SYNGR1 SYTL3 TACC3 TACSTD2 TAF1D TAF8 TARBP1 TARDBP TASP1 TBC1D30 TBC1D8B TBPL2 TBX19 TCF3 TENM1 TERT TFDP2 TFE3 TFPI TGFB1 THADA TIMM17A TIMM23B TLE2 TLK2 TLR6 TLR7 TM2D3 TM7SF3 TMCO6 TMEM107 TMEM120B TMEM131L TMEM140 TMEM182 TMEM209 TMEM212 TMEM236 TMPRSS12 TMSB15B TMUB2 TNFSF14 TNRC6A TPCN2 TPD52L1 TPM1 TPM4 TPPP TPRX1 TPTE TRABD TRAF3IP2 TRIM44 TRMT2B TRMT9B TRNAU1AP TSC22D1 TSGA13 TSNAX TSSC4 TSTD3P TTC23 TTC29 TTC39B TTLL3 TTLL7 TTYH3 TUBD1 TULP4 TVP23A TXLNB TXNL4A UBAC2 UBALD1 UBAP1 UBC UBE2E1 UBIAD1 UFC1 ULK1 UNC45A USP18 USP22 USP28 USP33 USP36 USP9X VAV3 VPS37B VPS41 VPS53 WDPCP WDR55 WDR62 WNT10B XAGE1B XKR7 XKR9 XPO1 XRCC1 YAF2 YAP1 YARS1 YEATS2 YJU2B ZC3H11D ZC3HAV1 ZCCHC7 ZEB1 ZFAND3 ZFAND4 ZFP41 ZMYM5 ZNF124 ZNF234 ZNF257 ZNF28 ZNF334 ZNF365 ZNF37A ZNF385A ZNF396 ZNF417 ZNF43 ZNF439 ZNF552 ZNF554 ZNF566 ZNF567 ZNF583 ZNF585B ZNF586 ZNF595 ZNF596 ZNF600 ZNF652 ZNF662 ZNF664 ZNF674 ZNF700 ZNF701 ZNF708 ZNF716 ZNF717 ZNF724 ZNF726 ZNF761 ZNF765 ZNF793 ZNF805 ZNF813 ZNF814 ZNF83 ZNF839 ZNF850 ZNF880 ZNF92 ZNG1A ZNG1B ZNG1F ZSCAN25
